Source: Rummagene, which extracts columns of genes from supplementary tables. Genes are given as human symbols even where the study used another organism, and not in the table's order.

Genes (575): AAMP ABR ACAD10 ACTR3B ACVR2A ADAM19 ADAMTS9 ADCY4 ADGRG4 ADNP AGT AGTR2 AKT3 AMD1 AMFR ANG ANKRD39 ANKRD52 ANXA2 AOC3 AP2M1 APLN APOBEC3B AQP4 ARHGAP1 ARHGAP5 ARHGAP6 ARID4B ARMC6 ARPC2 ASB15 ASF1B ASNS ASPH ATG5 ATP2A2 ATP2B3 ATP6V1A ATP6V1C2 ATP7A AVEN AXL AZU1 BATF3 BBS1 BCL7A BCLAF1 BDH1 BGN BST1 BUD13 BZW2 C1QA C1RL C4A C4orf17 CA9 CABP1 CACNA1I CACNB4 CACNG7 CALCR CALD1 CAMK1D CAP1 CASP3 CASQ2 CCDC40 CCL18 CCL19 CD180 CD300C CD300E CD4 CD40 CD47 CD55 CD74 CD79B CD8B CDC16 CDC25B CDC42BPA CDC73 CDH11 CDH5 CDK1 CDK2 CDK5 CELF4 CETN2 CFD CFI CFL2 CHD1 CHD2 CHD4 CHGA CHODL CHST7 CIAO2A CIITA CIMAP2 CLCNKA CLDN7 CLIP1 CLVS1 CNP CNPPD1 CNTNAP1 COL2A1 COL4A4 COL6A1 COQ6 COX6C CPD CPE CPNE7 CRIP1 CRISPLD1 CRISPLD2 CRLF1 CRTC2 CRYBB3 CSF3 CSK CTNND1 CTSS CXCL5 CYB5R1 CYP26B1 CYP2S1 DAP3 DAPK1 DCN DCP1A DCT DDRGK1 DDX17 DDX20 DECR2 DEF6 DGKZ DHDDS DHX58 DMAP1 DMXL2 DNAAF2 DNAJC27 DOC2A DOCK9 DPEP3 DPF1 DPF3 DPY30 DPYSL2 DR1 DSCAM EDNRA EGLN2 EGR3 EGR4 EIF2S1 EIF3K ELP4 EMP1 ENPP2 ERBB4 ERG28 ERN1 ESRP2 EVC EYA1 FAM194C FAM53B FBXO36 FGF3 FKBP1A FKBP5 FKBP8 FLI1 FLT1 FNBP1 FOXA1 FOXN1 FSHB FYN GADL1 GALM GAST GCLC GDF15 GFPT1 GHDC GID4 GJD2 GLI1 GNA11 GPLD1 GPR3 GRB10 GRN GSAP GTF3A H2AX HBP1 HCAR2 HCRT HIC2 HIF3A HIPK1 HLA-A HLA-DRB4 HLTF HMGB1 HNRNPUL1 HOXB4 HOXC10 HOXC13 HPCAL1 HS3ST4 HSPA1L HTR2A ICAM1 ICAM2 IDH1 IER2 IFI27 IFIT2 IFNG IFT54 IGF2BP1 IGLL5 IKBKB IKBKE IL10 IL12A IL2RA IL7 ING1 INS IPO7 IPPK IRF8 IRS1 IRX5 IRX6 ISG20 ITGA5 ITGB1BP2 KANSL1L KCNA2 KCNIP1 KCNJ10 KDM3A KDM4A KIRREL2 KLHL12 KLHL24 KRT6A LACRT LAMC1 LBP LCOR LDB2 LDLRAP1 LEAP2 LEF1 LGALS1 LGALS9 LILRB2 LSG1 LTAP1 LTBP2 LTBR LUM LYN MANBAL MAP3K3 MAPRE2 MARCHF10 MARCHF7 MAST1 MBNL1 MEGF8 MEIS2 MEX3D MMAA MMP11 MMP28 MOB1B MORN4 MPC1 MPPED2 MRPL17 MRPL40 MRPS10 MRPS16 MRTO4 MSL2 MT1G MTA1 MTO1 MUC20 MUL1 MYCBP MYH6 MYL11 MYL4 MYO1D MYO5B MYRF MYT1L NAALADL2 NADK NCDN NCOA5 NDST2 NDUFB2 NDUFB9 NET1 NFAT5 NFATC3 NFIL3 NFIX NFKBIB NHEJ1 NME2 NOB1 NOL4 NPAS2 NPPB NR3C2 NR4A2 NR4A3 NRG1 NRGN NRXN1 NSA2 NSG2 NUAK1 NUDT21 OMG OPRL1 OR52W1 OR5A2 OR6M1 OSR2 OTUB1 OTUB2 OTX1 OTX2 PARVB PBLD PCBP2 PCDH7 PCDH8 PCDH9 PDIA3 PDIA4 PDLIM3 PDP1 PEG3 PEX3 PF4 PFKFB1 PGA5 PHC2 PHLDB2 PHLPP2 PIGA PIGV PIK3AP1 PLA2G3 PLAT PLAU PLAUR PLD2 PLEKHA2 PLEKHO2 PLK2 PLPP3 POLA2 POLE POLQ POLR1G POU2F1 POU3F3 POU3F4 PPARG PPBP PPFIA4 PPIL6 PPM1A PPM1D PPM1K PPOX PPP1R21 PPP2R5B PRDM12 PRDX1 PRELID1 PRKACG PRKCA PRKDC PRR15 PSCA PSD PSMA8 PSMB8 PSMC2 PSMC5 PSMD2 PSMD7 PSRC1 PTCHD1 PTGR3 PTMA PURA RAB11FIP1 RAB1B RAB35 RAB3GAP1 RAMP2 RASGEF1A RASGRF1 RAX RBM26 REN RFK RHOA RHOC RHOH RHOQ RPL13 RPL14 RPL3 RPL36 RPL7A RPRD1B RPS28 RPS6KA3 RRP8 RTL3 RUNX1T1 RXRB S100A6 SAMHD1 SC5D SCGB2A2 SCN1B SDC2 SEC11C SEC24C SELENOW SEMA3A SEMG1 SENP7 SERPINA3 SERPINI2 SHC3 SHMT1 SIRPA SLAMF6 SLC12A2 SLC12A8 SLC17A5 SLC18A2 SLC1A5 SLC24A3 SLC26A9 SLC29A2 SLC35F6 SLC38A5 SLC39A9 SLC3A2 SLC41A2 SLC43A1 SLC48A1 SLC6A9 SLC7A11 SLITRK1 SMOC2 SNRPN SNX12 SNX16 SNX17 SNX21 SNX4 SOX12 SOX14 SPEF1 SPEG SPINK9 SPRY1 SPRY2 SPRY4 SRC SRD5A3 SSH3 ST14 STARD10 STING1 STK39 SUCLA2 SUMO1 SUPT3H SYNDIG1 SYPL1 TAC1 TAF9B TAS2R13 TBCD TCF7L2 TECR TIMP3 TMED5 TMED9 TMEM182 TMEM45A TMEM64 TMEM71 TMEM80 TMPRSS2 TMSB10 TNFRSF10A TNFRSF21 TNFSF13B TOMM20 TPST1 TPT1 TRA TRAFD1 TRAPPC12 TRIP6 TSC22D1 TSR1 TUBA4A TUBB2A TYK2 UBALD2 UBE2C UBE2N UBXN10 UCP2 USP43 USP46 USP9X VCAM1 VCP VDR VEGFA VGF VTCN1 WBP11 WDR45 WFDC13 WIPF1 WNT3A XCL1 YBX1 YTHDC1 ZBTB16 ZBTB33 ZC3HAV1 ZEB2 ZFHX4 ZFP91 ZFPM1 ZHX1 ZNF532 ZNF668 ZNF682 ZNF800 ZPBP2
Column: EMS117977-supplement-Supplementary_Data2.xlsx-6235_preselected_GeneSets-Unnamed_220
Caption: run the final BubbleMap analysis, we used a total of 24 selected gene sets (**Supplementary Data 2**)

Genes (580): ABCB4 ABCD1 ACAD8 ACER2 ACER3 ACO2 ACSL6 ACVR1 ACVR1B ADAM8 ADGRB1 ADH1C AGTR2 AKIP1 AKR1D1 AKT3 ALCAM ALDH3B1 ALDH6A1 ALK AMBP AMPD1 ANG ANKRD35 ANO9 ANXA9 APOBEC4 APOD ARHGAP1 ARL3 ARMCX1 ARPC3 ARRB1 ASXL2 ATP5MC1 ATP5MC2 ATRNL1 AVPI1 BACH2 BAHD1 BCL2 BEX3 BNIPL BTBD10 BTG1 BUB1B C11orf87 C12orf57 C4BPA C8A C9orf85 CA7 CABP7 CACNA1B CACNB2 CALD1 CALHM4 CALM1 CAMK2D CASC3 CCDC107 CCDC137 CCDC68 CD27 CD28 CD5 CD55 CD6 CD63 CD86 CD9 CDH1 CDK1 CDK8 CDKN1A CEBPB CFAP47 CFL2 CHD2 CHD9 CHMP2A CHMP3 CHRD CHRM1 CLU CMAS CNIH2 CNN3 CNST COL3A1 COL7A1 COL9A1 COMMD3 CPEB4 CPLX2 CPSF3 CRIP2 CRLF1 CSK CSTF3 CSTPP1 CTCF CTDSPL2 CTNND2 CTSB CTSH CTSK CTSL CTXN1 CXCL12 CXCL17 CXCR4 CYBB DAZAP2 DCAF7 DCK DCUN1D4 DDB2 DDIT4 DDR2 DEFB1 DEFB119 DENND5A DERL1 DGCR2 DHRS3 DHX58 DICER1 DLG2 DLG5 DLL4 DMBT1 DMD DNAJB12 DNAJC21 DOCK9 DUSP1 DUSP6 ECI2 EDA2R EGFR EGLN2 EI24 EIF4G2 EML4 ENO3 ENTR1 EOLA1 EPAS1 EPB41 EPHB3 EPOR ERAP2 ERCC6L ERO1A ETFA EVX1 EYA1 EYA3 FABP4 FAM3A FAM3C FAM8A1 FBN2 FCER1G FCRLA FEV FEZF2 FOLR2 FOXA1 FSCN1 FSHB FSTL3 FUT2 FZD5 GATA3 GATM GCNT1 GFUS GGA1 GID8 GLRX GNA12 GPR18 GPRC5B GRIN1 GSC GTF2A2 GTPBP1 GTPBP3 GUK1 HAT1 HBEGF HCK HEPACAM HERC2 HILPDA HIPK1 HIPK2 HLA-A HLA-DMB HLA-DOB HMCES HMGN2 HNRNPA0 HNRNPDL HOXA5 HOXC10 HOXC12 HOXC13 HPSE HS3ST3A1 HS3ST5 HS6ST3 HSP90AA1 ID1 ID4 IFI16 IFI44 IFNA8 IFNG IGF1 IGFL3 IL11RA IL1B IL22 IL4 IMMP2L ING3 INS-IGF2 INTS13 IP6K1 IRF4 IRS1 IRX5 ISL1 ITPKC JAK2 JMJD1C JOSD1 JUP KCNK1 KCNMA1 KCNQ4 KDM3A KDM7A KIF17 KIF1C KIRREL2 KISS1 KITLG KLF11 KLF4 KLK12 KLK9 KPNB1 KRT1 KRT6A KRT7 LANCL3 LCOR LCP1 LCP2 LDLR LDLRAD4 LHB LIAS LLGL1 LLGL2 LMBRD2 LNX1 LONRF3 LOXL4 LRRC15 LRRC46 LRRC8D LTBR LYRM2 MAD2L1 MAF MAOA MAP1A MAP4K4 MAP4K5 MARCHF7 MED1 MEIS1 MEIS2 METTL9 MFN2 MFSD1 MGST2 MICOS10 MID2 MIEF1 MIPEP MRPL42 MRTFA MSH6 MSI1 MTBP MTHFD2 MTOR MUS81 MYH9 MYL11 MYLK MYO1C MZB1 NAB1 NAGK NCAPH2 NCDN NDUFA12 NDUFS2 NEDD4L NFAM1 NFAT5 NFATC1 NFATC4 NFIX NIF3L1 NIPBL NOD2 NOL3 NOL4 NOX4 NPM3 NR2C2AP NRF1 NRG1 NRXN1 NRXN2 NTRK2 NUCLEOLIN NUDT9 NUFIP1 NUP43 ODF2 ONECUT1 OPRM1 OR10G4 OR1G1 OR5A1 OSBP OSM P2RY1 PABIR2 PABIR3 PAEP PAK3 PANK3 PARP12 PARP8 PAX6 PCBP1 PCDH1 PCDH8 PCDHA6 PCDHGC3 PCGF3 PCGF5 PCLAF PDAP1 PDGFC PDPK1 PF4 PHLDA3 PIK3R3 PIP4K2B PLA2G4E PLAUR PLEK PLEKHB1 PLEKHG3 PLIN2 PLK2 PLSCR1 PLXND1 PMEL PMP22 PNKD PNPLA7 POLD4 POU2F1 POU3F3 POU3F4 PPIH PPM1A PPM1B PPM1D PPP1R12B PPP1R9A PPP4R2 PRAC1 PRAMEF10 PRDM1 PRDM12 PREPL PRKCD PRKCG PRKRA PRPF31 PRR7 PRRC2C PRX PSMB5 PSMB8 PSMC3 PTCD3 PTCH1 PTCHD1 PTCHD4 PTDSS2 PTGR3 PTMS PURA PURB PWP2 PYGB PYROXD1 QPRT RAB13 RAB5C RABL6 RAC1 RACK1 RAI2 RANBP9 RCAN2 RDX RGS2 RHOA RIN1 RNF19B RORA RPL10A RPL23 RPL28 RPLP2 RPS25 RPS28 RPS29 RTN4 RTN4RL1 RUFY2 RXFP3 S100A10 S1PR2 SAA1 SALL1 SCG5 SDC4 SDHD SEC13 SEC24C SEC24D SERPINA1 SERPINA12 SERPINF1 SERPING1 SEZ6L2 SH3GLB2 SHC1 SHCBP1L SHKBP1 SHMT2 SLC18A2 SLC19A1 SLC1A5 SLC22A9 SLC25A4 SLC38A3 SLC3A1 SLC6A6 SLC7A11 SLC7A2 SLC9A1 SLN SLPI SMOC1 SMOC2 SNRPD1 SNX15 SOX13 SPP1 SPPL2A SPPL3 SRCIN1 SRPRB SRPX SRSF5 ST8SIA4 STAR STC1 STX11 SV2A SYNGR1 SYNPO2L SYNPR SYT1 TARDBP TBCC TBL1Y TCL1A TEK TEKT1 TENT5A TFDP2 TGFB1 TLR6 TM4SF18 TM9SF3 TMEM126B TMEM158 TMEM182 TMEM208 TMEM266 TMEM33 TMEM47 TMEM71 TMPRSS7 TNFAIP2 TNFRSF1B TNFRSF9 TNFSF4 TNS1 TOR3A TPM1 TPM2 TPM4 TRIB1 TRPM3 TSC22D3 TSPAN4 TSPAN7 TSPYL5 TUBB TULP2 UBA52 UBC UBE2H UBE2M UBE2Z UBOX5 UCHL3 UCP3 ULK1 UMPS UPP1 UQCRC2 UROS USP15 VAMP5 VDAC2 VEGFA VPS45 VSNL1 WASL WBP4 WDR33 WFDC1 WIPI2 WNT16 WSB1 WSB2 WTAP WWTR1 XPNPEP1 ZCCHC7 ZDHHC24 ZFAND6 ZFP36L2 ZFX ZNF175 ZNF423 ZNF516 ZNF654 ZNF706 ZNF711
Column: EMS117977-supplement-Supplementary_Data2.xlsx-6235_preselected_GeneSets-Unnamed_221
Caption: run the final BubbleMap analysis, we used a total of 24 selected gene sets (**Supplementary Data 2**)

Genes (565): ABAT ABCA1 ABCC8 ABHD11 ABL1 ACAN ACSF2 ACSL1 ADAM23 ADAMDEC1 ADAMTS14 ADAMTS17 ADAP2 ADARB2 ADGRG2 AIF1 ALDOC ALK AMMECR1 AMOT ANAPC5 ANXA1 ANXA10 AOAH AOC2 APH1B APLP2 APOA1 APOA2 ARHGAP1 ARHGAP5 ARHGDIB ARPC5L ARPP21 ARRB2 ASTL ATP2B1 ATP5MC2 ATP6V1A ATXN7L2 AXDND1 AXIN1 B4GALT1 BANK1 BCAP31 BCL6 BCL6B BDKRB1 BET1 BIRC5 BLM BMI1 BMP4 BNIP3L BOC BTRC BZW1 BZW2 C1orf35 C3 C3AR1 C4BPB C6 C6orf62 CABP7 CACNA1A CACNG8 CALD1 CAMK2D CAMK4 CAMKMT CAMSAP1 CAMSAP3 CAPNS1 CAPZA3 CARTPT CASP7 CCDC24 CCDC60 CCDC80 CCL11 CCL15 CCL2 CCL28 CCNA2 CCNL2 CCPG1 CCT2 CCT3 CD244 CD300A CD4 CD68 CD72 CD9 CDH1 CDH22 CDH3 CDH5 CDK2 CDK2AP2 CDK6 CDKN2A CEMIP CENPK CENPO CEP170 CFL2 CHD2 CHRM1 CHST9 CIMIP1 CITED2 CKS1B CLASP2 CLDN3 CLEC4A CLSTN3 CNNM3 CNTROB COA8 COL18A1 COL4A1 COL6A1 COTL1 CPS1 CREB1 CRTC2 CTNND1 CTSC CTSO CTTNBP2NL CX3CR1 CYCS DAPK3 DARS1 DBNDD2 DCK DDR1 DEFB118 DEPDC7 DGKI DHFR2 DHRS3 DMC1 DNAH9 DNAI1 DPF3 DPYSL2 DUSP15 EDEM3 EFHC2 EFHD1 EGR3 EHD1 EHHADH EIF1AD EIF2S1 EIF4G1 EIF5B ELK3 ELMOD1 EMC6 ENO3 ENO4 ENOX2 EPHA4 EPN1 ERP29 ERVW-1 ESRP1 ETF1 ETHE1 ETNK1 EVPL EYA1 F3 FAM107A FAM181B FAM219A FASLG FBXW4 FBXW7 FERRY3 FGF2 FGFR1OP2 FGGY FIG4 FILIP1L FKBP5 FLNA FOSL1 FOSL2 FOXP1 FOXQ1 FOXRED1 FRMD4B FRMD6 FRY FXYD1 FYTTD1 FZD9 GABBR1 GADD45B GALR2 GAS6 GBF1 GEM GEN1 GGNBP2 GHR GINS1 GLA GLDN GMPR GPAM GPER1 GPR119 GPR183 GPR3 GPRC5B GRAMD2B GRIPAP1 GSN GTF3C2 H2AC11 H3C11 HAGH HAO1 HAPLN3 HAVCR2 HCLS1 HEPACAM HFM1 HIPK1 HIPK2 HK1 HLA-DPB1 HOXC10 HOXC9 HOXD3 HS3ST1 HS6ST3 HSD11B1L HSD3B1 HSP90AB1 HSPA14 HSPA1B HSPB2 IFI44L IFNA16 IFNA6 IFNGR1 IGF2 IGF2R IL36A IL7 INPP5E INSL3 INSR IPO7 IRF1 IRF5 ISL1 JAG1 JRKL KBTBD12 KCNG1 KDM3B KDM5B KIAA0040 KIF17 KIF9 KIRREL3 KLHDC10 KLHL13 KLHL29 KLK13 KLK9 KRT1 KRT17 KRT8 KRTAP17-1 LAT LAT2 LCOR LDLR LGR4 LHX5 LPAR2 LPP LRP5 LRRFIP2 LTB4R LY6E MAEL MALL MALT1 MAN2A1 MAOA MAP3K11 MAX MBNL1 MCIDAS MCM4 MED12 MED18 MEIOB MET MGAT2 MGLL MIEF1 MIGA1 MINK1 MLXIPL MPL MPZ MPZL1 MRI1 MRPL23 MRPS30 MTRF1L MVD MYCT1 MYH14 MYL11 MYO18A MYOC NAALADL2 NCOA1 NCR1 NDEL1 NDUFA10 NDUFB2 NDUFB5 NEB NEFM NEXMIF NF1 NFATC2 NFIL3 NFIX NFYA NFYC NHLH2 NIPAL4 NIPBL NKAP NME7 NOC4L NPAS2 NPY NRIP3 NRK NRXN3 NTN4 NUP153 NXPH1 OR10G7 OR13C4 OR4D6 OSM OTC OXCT1 OXT P4HA1 PADI3 PAK3 PAN3 PANK1 PCBP1 PCDH8 PCDH9 PCDHB15 PCDHGC3 PCLAF PDGFC PDK4 PHACTR2 PIAS1 PIK3CA PIK3R1 PIN4 PIP5K1B PLA2G6 PLCB2 PLCD1 PLD1 PLEKHG1 PLEKHH3 PLEKHM2 PLG PLXDC2 PNKD PNP PNPLA2 POU2F1 POU3F1 PPME1 PPP1R12A PPP2R2A PRDX4 PRDX6 PRKD2 PRR16 PSMA7 PSMB1 PSMB5 PSMB9 PSMC4 PSMD13 PTCHD1 PTPRC PUDP PURA PWP2 RAB15 RAB27B RAB29 RAD1 RANBP1 RASGRP2 RBM15B RBM22 RBM4 REEP1 REL RET RFTN1 RILPL2 RNF8 RPL17 RPL27 RPL30 RPL37A RPS12 RPS19BP1 RPS6KA1 RPSA RSBN1 RTL10 RUNX1T1 SAXO6 SCRIB SDHC SDR16C5 SELP SEMA4C SERPINB4 SESN3 SETD2 SEZ6L2 SGK1 SH2D3C SHC1 SHC3 SHKBP1 SHPK SHROOM4 SIDT1 SLC16A10 SLC17A7 SLC1A1 SLC1A2 SLC31A1 SLC35E1 SLC4A8 SLC6A8 SLC7A2 SLC9A6 SMIM8 SMS SMURF1 SNRNP48 SNRPA1 SNX11 SNX16 SOX15 SPAG5 SPAM1 SPCS2 SPP1 SPRYD3 SREBF1 ST8SIA4 STAT1 STIMATE STXBP2 STXBP4 SULF1 SUN1 SVEP1 SVIL SYNE4 SYTL1 TAC3 TBCC TCAF1 TCEA3 TCF7L2 TDRD7 TEAD1 TENM1 TGM2 THOP1 THPO TMBIM6 TMEM150A TMEM47 TMEM71 TMPRSS15 TMTC2 TNFRSF10D TNFRSF12A TNIP2 TOMM20 TP53BP1 TP63 TPCN1 TPO TPR TREML2 TRIM26 TSC22D2 TSC22D3 TSPAN7 TUBB2B UAP1 UBA7 UBE2A UBE2R2 UBE3A UBL5 UBXN1 UCP2 UGT1A4 UNC119 UNC5B UNC5C UROS USP34 VAPA VEGFC VIM VPS11 VPS13A VPS18 WNK1 WNT7A WTAP WWC1 XPNPEP2 YES1 YTHDC1 ZC3H6 ZC3HAV1L ZCCHC7 ZFYVE27 ZIC4 ZNF165 ZNF408 ZNHIT3 ZP4 ZPBP2 ZSCAN5B
Column: EMS117977-supplement-Supplementary_Data2.xlsx-6235_preselected_GeneSets-Unnamed_222
Caption: run the final BubbleMap analysis, we used a total of 24 selected gene sets (**Supplementary Data 2**)

Genes (566): A1BG ABCB7 ABLIM2 ABLIM3 ABTB2 ACE2 ACP2 ACSS1 ACVR1 ACVRL1 ADD2 ADRB2 AFAP1L2 AGO1 AGXT2 AKAP11 AMN ANKRD13B ANKRD30B ANTKMT API5 APLNR APOA5 ARF6 ARHGAP24 ARHGAP26 ARL2 ARL8A ARMC5 ARPP21 ARVCF ASTN1 ATP2A3 ATP5MC2 ATP6V0D1 ATP6V1A AZGP1 B3GALNT1 BAHD1 BCORL1 BLOC1S3 BMP1 BMX BRAF BSDC1 BTG1 BTG4 C12orf57 C19orf47 C5 CAMSAP1 CAND2 CAPN6 CAPNS1 CARMIL3 CASP1 CBR3 CCDC107 CCL19 CCL4L2 CCL5 CCN1 CCNE1 CCR2 CD2AP CD55 CD72 CDC42EP3 CDC5L CDC73 CDH3 CDH5 CDH6 CDH8 CDK13 CDK19 CDK5 CDK9 CDKN1A CELA1 CELF2 CEND1 CENPE CFAP73 CFL1 CGB5 CHAC1 CHCHD5 CHD1L CHD2 CHD6 CHI3L2 CHML CHMP3 CHRM1 CHST11 CHTOP CKS1B CLDN1 CNN2 CNTN6 COL1A1 COL1A2 COL26A1 COL4A2 COL4A6 COL5A2 COL5A3 COL8A1 COPA COTL1 CPEB4 CPNE6 CPNE8 CPSF7 CRHR2 CTBP1 CTDSPL2 CTIF CTNND1 CTSB CTSK CUTA CUX1 CXCL16 CXCR1 CYB5R2 CYB5R4 CYGB DAP3 DAZAP1 DCN DDX18 DDX5 DDX60 DHRS3 DHX35 DIPK2A DLG2 DLG5 DNAH1 DNAJB1 DNAJB6 DNAJB9 DNASE1L3 DNMT1 DPH3 DUSP1 EDN1 EDN3 EDNRB EFNB2 EFTUD2 EGR4 EIF3A EIF3I EIF4E EIF4G2 ELOVL6 EMP2 ENDOD1 EPN3 ERBB3 ERN1 ERP29 ESAM EXOSC3 EXOSC7 EYA1 F8 FADD FAM177B FAM194C FAM91A1 FAR2 FAS FASTKD4 FBXW7 FEV FHIT FILIP1L FKBP3 FKBP4 FOSL1 FOXL2 FRMD4B FRMPD2 FSCN1 FXN FZD7 G3BP2 GABARAPL2 GAD1 GADD45B GALNT1 GCH1 GEN1 GFI1 GGNBP2 GHDC GHRL GID4 GLCCI1 GNG10 GPC4 GPER1 GPR31 GPRC5D GPX2 GREM1 GSC GSN GSTT2 GTF3A GUCY2D H2AX HCRT HEBP2 HHEX HINT3 HIPK1 HLA-DPB1 HMGA2 HMGB3 HMGN2 HOXA7 HOXC10 HOXC11 HS6ST3 HYOU1 IFIT2 IGF2R IL34 IL5 INHBA INPP1 INSL5 IP6K2 IPO7 IRAK1 IRF7 IRS1 ISG20 ITPR3 IVNS1ABP JUNB JUND KANSL1L KCNC2 KCNC4 KCNJ3 KCNMB4 KDM6B KITLG KLHL17 KLHL21 KLK14 KLK9 KLRF2 KPNA3 KRT83 LAMP3 LAMTOR5 LBH LCN2 LCP2 LDB2 LDB3 LEAP2 LHX6 LIAS LLGL1 LOXL3 LSM5 LTB LTF LYST MAD1L1 MADD MAEL MAFG MAK16 MAN1B1 MAP2K1 MAPKAPK3 MAST4 MCHR1 MED13L MED9 MEF2C MEGF8 MEGF9 MEIS2 MELK METAP1 MFAP3 MICAL1 MICALL1 MKKS MOCOS MORC4 MOSMO MPDZ MPPED2 MRPS24 MSI1 MTFMT MTFR2 MTM1 MTMR11 MTSS1 MYBL1 MYH9 MYO7A NADK NAPEPLD NDUFC2 NDUFS1 NDUFS6 NEDD4L NEXN NFAT5 NFATC2IP NFATC3 NFATC4 NFIB NKIRAS2 NNT NOVA1 NPAS3 NR4A1 NR4A2 NR4A3 NREP NRGN NRXN1 NSMAF NSUN4 NUAK1 NXPH3 OAS2 OCA2 ODF1 OPLAH OPRM1 OPRPN OR4D11 OR5V1 OR6S1 OR8B3 ORC4 OTULINL OTX2 OXCT1 OXTR P2RX5 P2RY14 PAK6 PANK4 PAX3 PAX5 PCDH1 PCDHA11 PCK1 PCLAF PCP4 PDLIM3 PELI1 PFKM PIK3R2 PIK3R3 PIR PITPNA PKLR PLA2G6 PLCD3 PLCG1 PLXNB3 PNKD PNPLA6 POGLUT1 POLA1 POU3F4 PPM1D PPM1K PPP1R12B PRG2 PRKACG PRKAR2A PRKCD PRKDC PRNP PRR7 PRR9 PSD PSMC5 PSMD11 PTCD1 PTGES PTGR3 PTMS PTPN3 PUM2 PYCARD RAB28 RAB42 RABL6 RAD9A RAMP1 RAMP3 RAP1GAP2 RBM41 RHOC RHOG RHOQ RHOT1 RIN1 RNF146 RP1L1 RPH3AL RPS27A RRS1 RSF1 RSKR RTN4RL2 RTTN RUBCN RUNX1 SAC3D1 SCN2A SCN7A SCNM1 SCRN1 SEC63 SEMA4D SEMA6D SERPINB4 SEZ6L2 SH3BP4 SHANK1 SHC3 SHPK SIX1 SIX4 SKAP1 SLC17A7 SLC35A5 SLC35B1 SLC35B3 SLC35D3 SLC37A4 SLC38A10 SLC39A5 SLC41A1 SLC4A10 SLC4A3 SLC7A2 SLC7A5 SMARCA2 SMG1 SMOC1 SNED1 SNX15 SNX2 SOCS5 SOD2 SOX12 SP2 SPCS2 SPINT4 SPOCK2 SRCIN1 SRP9 ST14 STEAP2 STIM2 STING1 STIP1 STK17B STX19 STX7 SUCLA2 SV2A SYNE4 SYNJ2BP TAB3 TAC1 TAF5 TCF7L1 TCF7L2 TEAD4 TESMIN TFPI2 TGFB3 TGIF1 THADA TIMM23 TLE4 TM4SF1 TMOD1 TMPRSS15 TMSB10 TNF TNFRSF10D TNFRSF19 TNFSF12 TNIP2 TNNI2 TNS1 TOM1 TOP2A TPM3 TRA2A TRDN TRIB1 TRIM2 TRIM23 TRIM46 TRPC1 TRPC6 TRPM7 TSHZ2 TSKS TSPAN15 TSPAN2 TSPAN9 TSSK3 TST TXNL4A UBE2E1 UBE2Q1 UBE2R2 UBE2Z UBE3A UBE3B UGP2 ULK2 UPK3BL1 UQCR10 USP18 UXS1 VAMP2 VANGL2 VBP1 VEGFA VEGFB VEGFD VRK3 VSIG1 VTCN1 WDFY3 WNT2B YOD1 YWHAG ZC3H8 ZCCHC14 ZCCHC9 ZFPM1 ZFYVE27 ZMYND10 ZNF157 ZNF23 ZNF408 ZNF623 ZNF827 ZPBP2
Column: EMS117977-supplement-Supplementary_Data2.xlsx-6235_preselected_GeneSets-Unnamed_223
Caption: run the final BubbleMap analysis, we used a total of 24 selected gene sets (**Supplementary Data 2**)

Genes (559): AAK1 AAMP ACAA2 ADAMTSL3 ADGRL2 ADRA1A AGBL5 AHCYL1 AHNAK AKT3 ALDH16A1 ALK ALOX5 AMPH ANG ANK1 ANK2 ANO7 ANXA1 ANXA11 ANXA3 ANXA7 APOE APOH AQP1 ARID5B ARL4C ARTN ATP1A2 ATP5MC2 ATP5MG ATXN7L2 AZU1 BAHD1 BATF3 BAZ1B BCL6 BCLAF1 BEND4 BICD1 BICD2 BSG BTG1 BTN3A1 BUB1B C11orf58 C14orf93 C17orf58 C1QBP C1QTNF3 C1QTNF5 C1QTNF6 C1R C9orf85 CA3 CA9 CABYR CACNA1S CALD1 CASP8 CAV1 CAV3 CBX3 CCDC186 CCNE2 CD14 CD164 CD22 CD3D CD3G CD5 CD84 CDC73 CDH5 CDK19 CDK2 CDK6 CEMIP CEND1 CEP57 CEP72 CFB CHD2 CHI3L1 CHIA CHRM1 CLDN1 CLDN19 CLTA CMKLR2 CNN2 CNOT12 COL15A1 COL4A3 COL8A1 CORO1A CORO2A COX6A1 COXFA4 CPLX2 CRIP2 CROT CRYZL1 CST2 CSTA CTCF CTSB CTSD CTSS CXCL2 CXXC4 CYCS CYP24A1 CYP2E1 CYP7B1 CYTH4 CYTIP DAAM2 DAB1 DBR1 DCK DCX DEFA1B DENND1B DHCR24 DHFR DHRS3 DHRS7B DLD DNAI1 DNM2 DPY19L1 DPYSL2 DUSP1 E2F4 EAF1 EBF1 ECI2 EGFR EGLN2 EGLN3 EGR4 EIF4G1 EIF5 EMG1 EMX2 ENOX1 EPN1 EPN3 ERG ESRP2 EYA1 FABP6 FADD FAM219A FAM9C FAP FAS FBP2 FBXO33 FCRLA FEZF2 FGA FGF2 FGFBP1 FHOD1 FHOD3 FILIP1L FOLR1 FTHL17 FYN FZD7 G6PC3 GABRA1 GABRR1 GAL3ST1 GBP5 GCGR GDF10 GEN1 GGPS1 GHRL GHSR GJA1 GJD2 GLA GNAT3 GNG7 GNS GOPC GPATCH4 GPC3 GPHB5 GPR22 GPR3 GPRC5B GRIN2A GSTP1 GTF2A1 GTPBP6 H3C12 H4C4 HACD4 HBA1 HEY1 HHEX HIBADH HIC1 HIF1A HLA-DQB1 HLA-DRB3 HLA-DRB4 HMGB3 HNRNPH2 HOXA7 HS3ST4 HS3ST5 HSD17B11 HSD3B2 HSPA2 HSPA8 ICAM4 IFIT1 IFNB1 IGF1R IGF2BP2 IGFBP7 IL10RB IL1B IL7R ING3 INSL6 IRAK3 IRF7 IRF9 IRX4 IRX5 ISL1 ITGAL JAK2 KCNJ2 KCNK3 KCNN1 KCNQ4 KIF17 KIRREL2 KIRREL3 KIZ KLK12 KMT2A KPNA5 KRT15 KRT23 KRT71 KRT85 LDB2 LEPROT LGALS1 LIMK1 LIMK2 LRIG3 LRMDA LRRN1 MAF MAG MAGEE2 MAML3 MAP2K3 MAP7 MAPK11 MAPKAPK3 MBL2 MCCC2 MCM5 MIDN MINK1 MITF MMP8 MMRN2 MRPL19 MRPL57 MRPL58 MSX1 MSX2 MT-ND4L MTCH2 MXI1 MYCBP MYL2 MYO7A MYOG NDC80 NDP NDUFB1 NFIX NFX1 NFYA NHERF1 NKX2-1 NOD1 NOL4 NOL8 NPTX2 NR2E1 NR3C1 NR4A3 NREP NRG1 NRGN NRL NSF NTN4 NUB1 NUCB1 NUDT19 ODF1 OLAH OMP OPN5 OPRK1 OR6X1 OR8A1 OSR1 OSR2 P2RX7 P2RY1 PABIR2 PADI4 PAFAH1B1 PAFAH1B2 PAK3 PALLD PAM PANX1 PARD6A PARP1 PAWR PCDH9 PDCD10 PDCL PDE5A PDE6D PEG3 PHACTR3 PHB2 PIH1D2 PIK3CD PIK3R3 PIPOX PLCB1 PLCH2 PLXNA3 PM20D2 PNKD PNPLA8 PNRC1 POLR2E PPARD PPP2R2A PPP3CB PRDM12 PRDM16 PRF1 PRKAG1 PRKCH PRKCI PRKD2 PROSER3 PRR7 PRX PSEN1 PSMC4 PSMC6 PSMD7 PSMF1 PTDSS1 PTGR3 PTGS2 PTK2B PTMA PTPN4 PTPRC PUF60 RAB23 RAB3IL1 RAB8B RAC1 RAMP2 RARB RBM14 RCN1 RELL2 REPIN1 RFTN1 RGMA RHOB RIMS1 RING1 RIPK1 RNF145 RNF24 RNFT1 ROM1 RPL30 RPL34 RPS27A RPS6KA5 RPS9 RTF2 S100B S100PBP SALL1 SAMSN1 SCG2 SCN2B SDC1 SDHAF2 SDHB SDK2 SEC16B SEC24C SEC24D SERPINE1 SERTAD1 SETD2 SFXN3 SH3BGRL2 SIRT2 SIRT3 SKAP2 SLAIN1 SLC12A2 SLC16A3 SLC22A12 SLC25A35 SLC27A4 SLC35F1 SLC39A14 SLC41A2 SLC67A1 SLC6A15 SLC7A2 SLC9A4 SMARCA2 SMARCA5 SMARCAD1 SMG1 SNN SNRNP70 SNX12 SOCS2 SOCS3 SOCS5 SORL1 SOX14 SPAG1 SPON1 SPPL3 SPRY1 SPRY2 SQOR SRC SRGN SRSF3 SSBP2 ST3GAL1 ST3GAL6 ST8SIA2 STAT5A STAT5B STEAP1B STOM SULF1 SULT1B1 SYNDIG1 SYT15 TAB2 TAB3 TAC3 TAC4 TACC3 TAOK3 TAS2R13 TBCC TBL1X TENM2 TFAP2A TG TGFBR1 TH THNSL1 TICAM2 TIPE2 TK1 TMBIM6 TMEM123 TMEM86A TMT1A TMX4 TNC TNF TNFRSF17 TNFSF11 TNFSF13B TNK1 TNPO2 TNS1 TOMM22 TPM3 TPST2 TRA2A TRAF3IP2 TRAPPC10 TREH TREML1 TRIB2 TRIM14 TRIM37 TRIP6 TRMT6 TSC22D3 TSPAN7 TTN TWSG1 TXK TYSND1 UBE2B UBE2E1 UBE2N UBE4B UBQLNL UNK UNKL UTP18 VAMP4 VCAN VDAC1 VPS16 VPS35 WASF2 WASHC3 WASL WDR62 WIPI2 WNT5B WNT9A WTIP XCL1 YES1 YWHAH ZFAND5 ZFPM1 ZFYVE27 ZNF280C ZNF365 ZNF397 ZNF525 ZNF747 ZSWIM9
Column: EMS117977-supplement-Supplementary_Data2.xlsx-6235_preselected_GeneSets-Unnamed_224
Caption: run the final BubbleMap analysis, we used a total of 24 selected gene sets (**Supplementary Data 2**)

Genes (544): ABCA3 ABCB1 ABCG1 ABHD17A ABLIM1 ABLIM3 ACACB ACAD10 ACRBP ACTA2 ACTB ACVR2A ACVR2B ADAM12 ADAM8 ADAMTS12 ADCY3 ADM ADORA1 ADRB2 AHCY AKR1B1 ALCAM ALDH1A1 ALX3 AMBRA1 AMER1 ANG ANGPTL7 ANKRD29 ANXA9 AP3B1 AP4S1 APOC2 ARAP3 ARID5B ARMC1 ARPC4 ARPP21 ARRB1 ARVCF ASCL2 ATOSB ATP1B1 ATP5MC3 ATXN7L2 AXL BAX BCL2A1 BHLHE40 BIRC3 BLK BLOC1S5 BMP4 BRCA1 BRINP3 BTAF1 BTG1 C11orf58 C12orf57 C1QC C1S C8orf33 CAPN12 CAPNS1 CATSPER2 CAVIN2 CCDC125 CCL11 CCL5 CCN4 CCND1 CD109 CD19 CD28 CD40 CD86 CD9 CDC42EP3 CDK2 CDK6 CDKN2B CEBPA CH25H CHD2 CHST4 CHST7 CHST9 CLEC6A CLMP CLPX CLU CNGB1 CNTN2 COCH COL4A4 COMMD3 CORO1A CORO1C COTL1 CPB1 CPSF6 CREB1 CREB3L2 CREBRF CSF2RA CTBS CTDSPL2 CTNND2 CTSV CXCL12 CXCL5 CXCL9 CXCR2 CXCR4 CYB5R1 CYB5R4 DAB2IP DALRD3 DBNDD2 DCT DDIT3 DEFB103A DEFB106B DEFB4B DENND6A DEPDC7 DHCR7 DLX1 DNAJC5 DOT1L DPT DUOX2 ECI2 EDNRB EFNA5 EIF2D ELAVL2 ELOVL6 ELP5 EPRS1 EPYC ERCC1 ERCC6 EYA1 F2RL3 F5 FABP1 FAM3B FASLG FBXO34 FBXO36 FCRL4 FCRLA FES FEZF2 FGD2 FGD4 FGF13 FGF8 FICD FIG4 FILIP1 FKBP2 FRAS1 FRMPD1 G3BP2 GABRA5 GABRG2 GADD45B GAS7 GAST GEMIN2 GEN1 GFI1 GGA2 GHR GMFB GMPS GNAI1 GNAS GNG10 GNS GPC3 GPR3 GPR68 GPRC5C GRAMD1C GRID2IP GRM6 GSC GZMK H2AC20 H2BC5 H4C2 HACD4 HAO2 HELB HEY1 HGS HIC2 HINT1 HLA-DMB HLA-DQA1 HLA-DQA2 HMGCS1 HOOK2 HOXC13 HPN HS3ST2 HS6ST2 HSD17B11 HSP90AB1 HSPA1A HTR2B IFI44 IGF2 IGF2BP3 IGFBP6 IGL IL17RA IL18R1 IMPDH1 INPP4A INSM1 IP6K2 IPPK IQUB IRX2 IRX3 ISM1 ITGA6 ITPR3 JMJD6 KCNIP2 KCNN3 KDM3A KIF16B KIF1A KLHL13 KLRC1 KPNB1 KRIT1 KRT18 KRT2 KRT31 LCK LCOR LCP1 LDB1 LEFTY2 LIMD2 LIMK2 LRIG1 LRRFIP1 LSM5 LYRM7 MAGEA12 MAN1A1 MATN3 MAZ MBLAC2 MBNL2 MCC MCM4 MED29 MET MEX3C MICB MLXIPL MMP1 MOCOS MPO MRPL27 MRPL48 MRTFA MSH2 MSX1 MT1X MTFR2 MTOR MYCBP MYD88 MYL1 MYL7 MYRF NAA20 NAALADL2 NAPEPLD NAPG NARS2 NCF2 NCK2 NCKIPSD NDP NDUFA8 NDUFB1 NDUFS1 NDUFS4 NEUROG1 NFAT5 NFATC4 NFIX NGFR NLRP10 NLRP12 NMD3 NNMT NOS1 NR3C1 NR6A1 NRIP3 NRM NSF NUAK1 NUPR1 NUSAP1 NXF1 NXPH1 OAS3 ODAPH OLFM2 OR10J1 OR6C1 OXT OXTR P2RX1 P2RY2 PAFAH1B1 PAK1 PANK1 PATL1 PAX8 PCDHGA5 PCLAF PCYT1B PEG3 PGAM1 PID1 PIK3C2B PIK3R4 PLCB2 PLCB4 PLPPR1 PLSCR3 PLXNC1 PNRC1 POU2F1 POU3F1 POU3F2 POU4F2 PPBP PPIB PPM1E PPME1 PPP1R14B PPP1R15A PRDM13 PRELID1 PRKACA PRKAR1B PRKAR2B PRKCA PRKCD PRKCG PRKCZ PRKD1 PRKDC PRR15 PRR7 PRRC2C PRRG4 PSG3 PSMC2 PSMD1 PSME1 PSME2 PTGES PTGR1 PTGR3 PTGS1 PTGS2 PTMS PTP4A1 RAB21 RAB31 RAG2 RALGDS RALYL RANBP9 RAPGEF4 RASGRP1 REG1A RELL2 RETREG2 RHOG RIPK2 RIT1 RNF121 RNF122 RNF141 RNF220 RP9 RPA3 RPP21 RPS6KA1 RPS9 RREB1 RSPH1 RUSC1 RXYLT1 S100PBP SAMHD1 SCCPDH SCN4B SCRN3 SEC24C SEC24D SELENOP SELENOS SEMA3F SEMA5B SERPINB10 SERPINB6 SETD2 SETX SEZ6L2 SH3PXD2A SHCBP1 SHH SHKBP1 SIDT2 SIGLEC15 SIL1 SIRPB1 SLC1A7 SLC25A14 SLC25A40 SLC35A4 SLC35F6 SLC45A3 SLC6A13 SLC7A11 SLC7A5 SMARCAD1 SMG7 SMOC1 SNIP1 SNX13 SNX15 SNX17 SOX14 SOX15 SOX30 SOX7 SP1 SP110 SP6 SPARC SPCS2 SPON2 SPRY4 SRCIN1 SREK1 SRSF2 SRSF7 SRSF8 ST6GAL1 STAM2 STAT1 STMN1 STX1A STX2 STXBP2 SULF2 SUMO1 SYCN SYCP1 SYNGR1 SYT4 TAFA4 TAPBP TBCC TCF4 TCF7L2 TEAD1 TENM1 TERF1 TFEC TGFB1 TIMM17A TMC6 TMPO TNF TNFRSF11A TNFRSF12A TNFSF10 TNNI3K TNPO1 TP63 TPM3 TPX2 TRAFD1 TRIM25 TRIM68 TRIP10 TRPM8 TSPAN12 TSPAN5 TSPYL2 TTL TXLNA UBA52 UBE2H UBE2R2 UBE2U UBR5 UCHL5 UPP1 UQCRFS1 USP4 VAMP3 VAT1 VAV2 VDAC2 VPS45 VTI1B WBP11 WDFY2 WIPF2 WNK3 WNT11 XYLT2 YBX3 YTHDF3 ZACN ZAP70 ZBED2 ZFAND2B ZFP64 ZFPM2 ZMIZ1 ZMYND8 ZPBP2
Column: EMS117977-supplement-Supplementary_Data2.xlsx-6235_preselected_GeneSets-Unnamed_225
Caption: run the final BubbleMap analysis, we used a total of 24 selected gene sets (**Supplementary Data 2**)

Genes (548): AASDHPPT ABCB6 ABCD3 ABLIM3 ACADSB ACADVL ACYP2 ADAM23 ADAM9 ADAMDEC1 ADAMTS12 ADM AGBL4 AGL AKNA ALOX5 ANAPC1 ANGPTL2 ANK3 ANLN ANTKMT ANXA5 APLN APLP1 APLP2 APOD ARAP3 ARL5B ARPP21 ASPHD1 ASPHD2 ATP13A2 ATP6V1G3 ATP8B2 BABAM2 BCL2 BEX3 BIRC5 BOLL BPIFB1 BRINP3 C12orf57 C1QBP C3 C9orf78 CA9 CACNA1B CALCOCO1 CALD1 CALM2 CALR CAMLG CARD11 CARMIL3 CASP8 CASQ1 CASQ2 CAVIN2 CBX5 CCDC116 CCDC127 CCND1 CD3E CD40LG CD55 CD70 CD83 CD86 CD96 CDH15 CDH6 CDK2 CDK5 CDKN1C CEACAM1 CELA1 CFHR3 CFL2 CHCHD4 CHD4 CHD6 CHMP4B CHST4 CHST8 CHST9 CHUK CKS1B CLDN2 CLEC6A CLPX CLU CLVS1 CMTM3 CNFN CNPY2 CNTN4 COL14A1 COL1A2 COL2A1 COL4A3 COL4A5 COL6A2 CRABP1 CREB5 CSE1L CTDSPL2 CTSC CXCL1 CXCL16 CXCR4 CYC1 CYFIP2 CYGB CYP26B1 CYP4V2 CYTH4 DAD1 DAGLB DCANP1 DCK DCN DES DHFR DHODH DIPK2B DIS3L DKK3 DMD DNAAF1 DNAJB5 DNPH1 DOCK9 DPF3 DPP10 DPYSL2 DRD1 EBAG9 ECT2 EDA EIF3K EIF5B EMP1 ENAH ENO3 ENTPD5 EPB41L4A ERG ERH ERO1B ESR1 ETV5 EVA1A EYA1 F12 F7 FAU FBXL22 FCGR1A FKBP8 FLT4 FMO2 FRY FST FUT6 GADD45A GALNT1 GALNT10 GALNT6 GATM GBP1 GCM1 GEN1 GHRHR GJD2 GLRX2 GLRX5 GLS GLT8D2 GPNMB GPR22 GPR52 GPRC5B GPX3 GRHL3 GRID1 GSTA2 GSTA5 GSTM3 GSTT2 GZMA HCFC1 HIF1AN HIRA HLA-DOA HLA-DPB1 HLA-DQA2 HMGB1 HOXB9 HOXC11 HPN HS6ST3 IARS2 ICMT ID2 IDO1 IFITM3 IFNA2 IFNAR2 IFNG IFT20 IFT81 IGF1R IL17A IL18RAP IL7R IMPDH1 ING4 INHBE INPP5F INPP5J INSM1 IPO5 IRAK1 IRS2 IRX3 ISL1 ISM2 ITGA7 JAK3 JMJD1C JUNB KANSL1L KCNH1 KDM3A KDM4B KEAP1 KIT KLHDC9 KRAS KRT84 LACRT LAMA5 LARP6 LCOR LDB2 LGALS3 LGALS9 LHB LPA LRFN5 LRP5 LRR1 LY6E LY75 LYN MAL MALL MAN1A1 MAP9 MAPK11 MAPK3 MARCHF1 MASP1 MASP2 MBIP MBLAC2 MBP MCL1 MCTP1 ME1 MED8 MEIS2 METTL27 MFAP5 MFGE8 MGAT4B MICB MIMS2 MIPEP MIS18BP1 MMP25 MN1 MORN3 MOSMO MPL MRPL28 MRPS22 MRPS28 MRPS35 MRTO4 MSH5 MT3 MTSS2 MYO1C NAALADL2 NACC1 NANOS1 NAP1L1 NAV1 NCAM1 NCOA7 NDP NDUFAF1 NDUFS2 NDUFV2 NF1 NFIX NFYC NGLY1 NIPA1 NLGN2 NMRK1 NOC4L NPAS2 NPTX1 NR4A3 NRGN NRIP1 NRL NRXN1 NTRK1 NUP153 NXPH1 OGDHL OGN OR4N2 OSM OSMR OTUD4 P2RY4 PABIR3 PADI4 PAFAH1B2 PANK3 PAX2 PCDH18 PCDH7 PCDHAC1 PCF11 PCOLCE PDP1 PEA15 PEG3 PGCKA1 PGLYRP3 PGM1 PICALM PIEZO1 PIGW PIK3R4 PITX1 PLAU PLCD1 PLEK PLEKHG4 PLS3 PLTP PMEPA1 PNKD PNO1 POU2AF1 POU2F1 POU3F3 POU4F1 POU4F2 POU4F3 PPM1B PPP1R2B PPP2R2A PPP2R3C PPP4R3A PRDM12 PRDM13 PRDM16 PRKCH PRKCZ PROS1 PRPF19 PRR7 PSMB10 PSMB9 PSMD2 PSME3 PSTPIP2 PTCD3 PTCHD4 PTPN12 PURA RACGAP1 RACK1 RAP1A RARA RBM26 RBM41 REL RELL2 RETREG2 REXO2 RFX2 RGS12 RHOA RIMOC1 RLIM RNASE4 RNF128 RNF145 RNF44 ROM1 RPL13A RPL41 RPS6KA5 RPS7 RRAS2 RRN3 RSF1 RTF1 RTTN S100A9 S1PR4 S1PR5 SAA1 SACK1H SCARB2 SCG2 SCN7A SCNN1A SDC1 SELE SELENOP SEMA3C SEMA4D SEMA6D SEMA7A SERPINA11 SERPINA6 SETD2 SFXN5 SH2D1B SHC1 SHC3 SHFL SIGMAR1 SLA2 SLC12A2 SLC16A5 SLC1A2 SLC2A3 SLC32A1 SLC36A3 SLC39A11 SLC39A5 SLC41A1 SLC7A13 SLC7A2 SLC8A3 SLK SMAD3 SMTN SNX24 SORBS3 SOX15 SPARC SRPK1 SRSF9 SSPN SSTR5 ST3GAL4 STAT6 STMN2 SYK SZRD1 TAC1 TALDO1 TAOK3 TBCA TBCC TBL1XR1 TECPR2 TEX101 TEX22 TGM1 TGM6 TMEM140 TMEM14A TMEM158 TMTC1 TNFRSF10B TNFRSF18 TNFRSF19 TNFRSF1A TNFRSF25 TNFSF13B TNFSF18 TNPO2 TNPO3 TOGARAM1 TOM1 TOMM40 TOX TPD52 TPH2 TPM1 TPST1 TRAF4 TRAF6 TRAPPC6A TRIB1 TSC22D1 TSC22D3 TSHZ3 TSPAN5 TTLL12 TYSND1 UBA3 UBA52 UBB UBE2A UBE2R2 UBE2S UBE3C UBR5 UCHL1 UGT1A1 UQCC5 UQCRH VASP VAV1 VCF1 VLDLR VPS11 VPS39 VPS45 WARS1 WDFY1 WFS1 WIPI2 WNT1 YARS1 YES1 YTHDC1 YWHAH ZFP91 ZFPM2 ZNF2 ZNF207 ZNF57 ZNF609 ZYX
Column: EMS117977-supplement-Supplementary_Data2.xlsx-6235_preselected_GeneSets-Unnamed_226
Caption: run the final BubbleMap analysis, we used a total of 24 selected gene sets (**Supplementary Data 2**)

Paper: PMC7610367 (part 8 of 42)
